Paper: PMC2708911
Source: Rummagene, which extracts columns of genes from supplementary tables. Genes are given as human symbols even where the study used another organism, and not in the table's order.

Column: pgen.1000579.s003.xls-plink_hom-Table_S2_Results_of_homozygosity_mapping
Caption: of homozygosity with simultaneous allele sharing. Only one genome region fulfilled our search criteria (**Table S2**)  Results of homozygosity mapping.(0.04 MB XLS)  Click here for additional data file
Genes (12): RPS19, PSMD1, RPS5, RPS28, RPS25, RPS26, RPS21, RPS13, HTR1E, RPS29, FAU, RPS18
